Paper: PMC3779542
Gene lists read by software from the paper's tables and supplementary files (Rummagene). Names were converted to human gene symbols, whatever the organism studied; row order is not kept.

Column: v1.xml-Table_1-Gene
Genes (18): ABCC9, ACTC1, ACTN2, CSRP3, CTF1, DES, EMD, LDB3, LMNA, MYBPC3, MYH7, PLN, SGCD, TCAP, TNNI3, TNNT2, TPM1, VCL
